Paper: PMC6942427
Gene lists read by software from the paper's tables and supplementary files (Rummagene). Names were converted to human gene symbols, whatever the organism studied; row order is not kept.

Column: CAS-111-186.nxml--Gene
Caption: sequences are shown in Table 1. All RT‐PCR primer sequences are shown in Table **2**  Primers used for RT‐PCRLATS2DNMT1OCT4NanogNotch1SOX2CD133CD44CD117CD24β‐actin
Genes (6): CD44, DNMT1, LATS2, POU5F1, PROM1, SOX2
